Paper: PMC13547322
Source: Rummagene, which extracts columns of genes from supplementary tables. Genes are given as human symbols even where the study used another organism, and not in the table's order.

Column: 41467_2026_76566_MOESM8_ESM.xlsx-Supplementary_Data_6-Supplementary_Data_6_Differential_gene_expression_analysis_comparing_EC2_with_EC11_and_EC12
Genes (485): ACOT2 ACP3 ACSS1 ACSS2 ACTL6B ADAMTS3 ADAP2 AIG1 ALDH1A1 ALDH1L2 ALDH5A1 ANGPTL2 ANKRD50 ANO5 ANXA1 ANXA6 AP1S2 AP3B2 APBA1 APCDD1 APLP1 ARHGAP29 ARHGAP31 ARHGEF26 ARRDC2 ARSJ ASPHD1 ASRGL1 ATP10D ATP1A3 ATP2B4 ATXN1 B3GNT5 BANK1 BBS5 BCL2L15 BCL3 BEND4 BICDL1 BMPR1B BMX BSN BTBD6 C1QL4 C1orf105 C2orf72 C3orf70 C5 CABP1 CACNA2D3 CACNG4 CADM1 CALB1 CAMK2D CAMK2N2 CAMKV CAPN6 CARMIL2 CCDC178 CCDC184 CCDC68 CCDC69 CCND1 CD302 CD44 CDH11 CDK6 CEP126 CFAP300 CFHR4 CGNL1 CGREF1 CHGA CHGB CHRM3 CHRNB2 CHST6 CLDN11 CLIC5 CLIP2 CLMP CMTM3 CNGB3 CNPY1 COL2A1 COL3A1 COL5A1 COL9A1 CPE CPLX1 CPM CPS1 CRISPLD2 CSF1 CSMD1 CSMD2 CTNNA2 CTSF CTSO CTSZ CTTNBP2 CX3CL1 CXCL16 CYBB CYBRD1 CYP1B1 CYP27C1 CYP2U1 CYRIA DAB2IP DACH2 DCAF8L2 DCC DCHS1 DDN DDX19B DDX4 DDX53 DENND2A DEPDC1 DGKH DKK3 DLG2 DLG4 DLX4 DNAI1 DNAJC22 DPYD DRAM1 DRD2 DSP DTNA DTX3 DTX3L DYTN ECHDC1 EDA EDIL3 EFNB3 EGLN3 EHBP1L1 ELAVL3 ELL3 ELMOD1 EN2 ENOX1 ENPP2 EPB41L3 EPPK1 ERICH5 ETV5 FA2H FAAH2 FAIM FAM111A FAM114A1 FAM149A FAM219A FAM43B FAM9B FAT4 FBLN7 FBXL16 FEZ1 FGD5 FGFR2 FHL1 FOXC1 FRK FUCA2 GAB3 GAP43 GAS6 GDAP1 GEM GLI3 GLP1R GLT8D2 GMDS GPLD1 GPR173 GPR176 GPR85 GRB10 GREM1 GRID1 GRIP1 GRPR GSN GSPT2 GTF3A H2AJ H4C4 HDX HELZ2 HES7 HEY1 HLA-B HOMER3 HOXA10 HOXB7 HOXC10 HOXC9 HOXD1 HOXD10 HRH1 HSPB1 HTATIP2 HTR2A HYDIN IAH1 ID4 IFI16 IFI35 IGFBP4 IL17RA IL17RD IL27RA INA IQCJ-SCHIP1 JAK2 JCAD KCNC1 KCNH1 KCNH2 KCNJ4 KCNJ6 KCNK3 KCNS3 KHDRBS3 KIAA0040 KIAA0408 KIT L1CAM LACC1 LAMA3 LAMA4 LAMC3 LARGE1 LCORL LGALS3BP LGR5 LHFPL4 LIF LIN7A LMO7 LMX1B LPAR1 LPAR3 LRRC4C LRRN1 LTBP4 LY75-CD302 MANEAL MAOA MAPK8IP1 MAPK8IP2 MARVELD2 MATN2 MBP MCAM MCC MEGF11 MGST2 MIPEP MMP11 MMP16 MMP2 MPP1 MRC2 MSRB2 MSX1 MSX2 MTCL3 MTTP MUC13 MYCN MYO5C NACAD NALCN NALF2 NAP1L5 NAV2 NECTIN2 NELL2 NFASC NFATC4 NID1 NKX2-4 NLGN1 NLRC5 NMNAT2 NOTCH3 NPR3 NPW NRCAM NRXN1 NRXN2 NUAK1 OTOGL OTUD7A P2RY2 PAG1 PAQR5 PARP14 PARP9 PAX5 PCDH7 PCOLCE2 PDE11A PDE2A PDGFRA PDGFRB PDK4 PDX1 PERP PHF21B PLA2G3 PLAAT3 PLCB1 PLEKHA4 PLP2 PLPPR4 POPDC3 POU4F1 POU6F2 PPP2R2B PREX1 PRICKLE1 PRICKLE2 PRICKLE3 PRKCH PRKG1 PRKG2 PROM1 PRRT4 PRRX2 PSD PSMG4 PTGER4 PTGR1 PTN PTPN20 PTPRU QPCT QPRT RAB31 RAB39A RAB6C RASSF2 RASSF8 RBM43 RBM44 RBMS1 REEP1 REEP2 RERG RGS11 RHOU RIGI RNF180 RNF208 RNF8 RPL22L1 RUNDC3A RUNX2 SAMD10 SATB1 SCAMP5 SCARA3 SCARF2 SCG3 SCHIP1 SCIN SCN3B SCRT1 SDK2 SELL SEMA3C SEPSECS SERAC1 SEZ6 SEZ6L2 SGMS2 SHC3 SIAH3 SLC12A4 SLC12A8 SLC16A2 SLC1A2 SLC1A5 SLC22A17 SLC22A23 SLC29A4 SLC35D1 SLC40A1 SLC44A5 SLC4A4 SLITRK6 SMIM3 SMPD1 SMPDL3A SMR3B SNCAIP SNX7 SOX13 SOX14 SOX9 SP8 SPATA13 SPINK5 SPON1 SRD5A2 SRRM3 ST3GAL1 STC2 STEAP1B STEAP2 STMN3 STON1 STON1-GTF2A1L STOX1 STX1A STX1B SUSD1 SVOPL SYN1 SYP SYT16 SYT4 SYT7 SYT9 TDO2 TGFB2 TGFBR2 TGFBR3 THBS2 TIMP2 TLX1 TMCO4 TMEM151A TMEM171 TMEM236 TMEM63C TMTC2 TNFRSF1A TNFRSF1B TNMD TNS3 TOR3A TPPP3 TRIM34 TRIM5 TRIM56 TRIM6-TRIM34 TRIM61 TRIM9 TSPAN8 TTC39A TTLL1 UGT2B15 ULBP1 UNC13A UNC5A USP40 UTRN VAV3 VGF VWDE WASF3 WNT5B WRNIP1 WWTR1 XKR7 XKR8 ZC3H13 ZC3HAV1L ZDHHC11 ZFP3 ZNF114 ZNF214 ZNF217 ZNF22 ZNF883 ZSCAN23

Column: 41467_2026_76566_MOESM13_ESM.xlsx-FigS4g-Cluster
Genes (8): C12orf57 C2 C3 C4A C5 C6 C7 C9

Column: 41467_2026_76566_MOESM13_ESM.xlsx-FigS11a-Unnamed_0
Genes (5): AP3B2 CAPN6 EN2 FUCA2 NMNAT2
